Source: Rummagene, which extracts columns of genes from supplementary tables. Genes are given as human symbols even where the study used another organism, and not in the table's order.

Genes (78): ALDH2, ARF1, ASPH, ATG12, ATG16L1, ATG7, ATM, ATP6V0A2, ATXN10, BAZ1A, BCL6, BHLHE40, CDKN1B, DHCR24, DICER1, DIDO1, DNMT1, DPP4, E2F1, ETS2, EZH2, FASN, FOXO3, FOXP1, GADD45G, HDAC1, HELLS, HMGA1, HNRNPC, HSP90AA1, IRAK4, JUNB, KAT5, KEAP1, LAYN, LIN54, MAF, MCM3AP, MCRS1, MEF2A, MEN1, NAMPT, NEK1, NFKBIA, OGG1, PEBP1, PHB1, PIK3C2A, PIK3CA, PIN1, PTPN6, PTTG1, RBBP4, RBM39, RELB, ROMO1, RPL11, SAMHD1, SENP7, SIRT7, SMAD2, SMAD3, SMARCA4, SMG1, SPAG9, STAT1, STK32C, SUMO2, SUMO3, TOPBP1, TP63, TRDMT1, TRPM7, TRRAP, WSB1, WWP1, ZMYND11, ZNF207
Column: 12943_2025_2371_MOESM5_ESM.xlsx-Sheet1-Genes

Paper: PMC12150488
